Gene lists read by software from the paper's tables and supplementary files (Rummagene). Names were converted to human gene symbols, whatever the organism studied; row order is not kept.

Genes (23): CCL11 CCL13 CCL15 CCL19 CCL2 CCL20 CCL21 CCL25 CCL3 CCL4 CCL8 CSF1 CXCL1 CXCL12 CXCL16 CXCL6 GAPDH IL10 IL1RN IL6 IL7 SIGMAR1 VEGFA
Column: 12967_2025_6393_MOESM3_ESM.docx-0-Unnamed_0; 12967_2025_6393_MOESM3_ESM.docx-0-Direction

Paper: PMC11987370
